Source: Rummagene, which extracts columns of genes from supplementary tables. Genes are given as human symbols even where the study used another organism, and not in the table's order.

Genes (6): ABCB1, CYP2B6, CYP2D6, CYP3A4, CYP3A5, UGT2B7
Column: pharmaceutics-18-00059.nxml-Table_2-Gene

Paper: PMC12845059
